Paper: PMC8927106
Gene lists read by software from the paper's tables and supplementary files (Rummagene). Names were converted to human gene symbols, whatever the organism studied; row order is not kept.

Column: 41467_2022_29040_MOESM7_ESM.xlsx-Table_S3-Gene
Caption: Supplementary Dataset 3
Genes (550): ANGPT4 C1orf87 LAX1 DNAJC12 LRRC43 TIGIT IL17REL ZNF677 RBM28 PDLIM1 KCNJ10 ZCCHC12 KLRC2 TCF15 WFIKKN2 GPR65 HCST ZMYND10 RCAN1 SLC47A2 CHRNA3 DNAH6 SLC22A16 CATSPERD LRRC56 AIM2 TNFRSF9 MFSD6L KIF6 FABP1 STOML3 PRKCB APOBEC3H RADIL GBP4 FCRL3 VWA3A SLC26A2 CFAP251 LRRC73 NME9 CCDC74B GZMB DNAH2 CCDC17 CDC25B FRG2 PRDM8 TNFSF4 TRAF3IP3 THEMIS GFI1 CCKBR PCDH10 SMIM43 ACAP1 MSMB HHAT TRAT1 CXCR3 ITLN2 PCDH15 SLC27A6 FABP6 C2 ZNF683 SLC45A3 HTR3A RASSF5 FCGR3A TMEM132A LRRC61 ARHGAP9 BAIAP3 GPR18 CFAP90 NLRC4 TRH LTBP3 PYHIN1 PRF1 IL27 CCR5 CTSW NLRC3 CD27 SPMIP6 DRC5 SLAMF6 CPNE4 TMEM236 SPMAP1 STX11 CD52 TBX15 DNAAF1 ADAMTS8 CCRL2 HS6ST1 STAC2 CXCL9 UPB1 ANKRD6 ATP2B3 NHLRC4 DMBT1 LAG3 GZMK WFS1 CXCL10 CD7 SCIMP GPR55 SH2D1A PAEP SNTN CPNE6 CD8B RGS1 CELF5 PTPN7 TMEM131L ITGAE PLIN3 TTC21A C8orf48 GAS2L2 SERPINA5 CD2 RRAD ZNF831 CCL3 KIR3DL2 SLC7A4 JPH3 SIRPD TMEM190 LRP2 FLRT1 TM9SF1 GZMH CCDC102B MUC4 LRRC46 HRNR LPO FOXD2 KCNK3 SLC39A6 PLG DRC3 HLA-DQA1 CALHM6 CFAP65 CPNE2 CRTAM BAALC SPEG DNAL4 UNC93A CD3E C15orf62 AKAP5 TTLL9 ODAM IKZF1 BIN2 COL2A1 CD6 CD8A GIMAP7 ELP3 CIMIP5 SNX10 SP140 SCN1A MAP3K15 CCL3L1 DENND1C FOXE3 ARHGAP15 BDNF PIK3C2G KCNK9 IL2RG KIAA1549L SLC22A4 ZBTB22 NR0B2 GBP5 TMEM231 CD96 KCNRG PSTPIP1 ODAD1 CD3D TMEM101 LY9 KNDC1 DRC12 SP9 SPEF1 HPS5 EOMES GFPT2 CCL5 MMP26 SLC46A2 CTLA4 C5orf58 GPR171 POU2F2 TSNAXIP1 CFAP157 PTPRU MDH1B SPN ANKRD45 BRSK2 ODAD4 FCGR1A KLRD1 CCL4L2 GLI1 STK32A ATP1A3 TFF2 PSMC2 TEKT2 CNTN5 SLA TIMP4 LYZ MEOX2 CFAP161 PDZD4 ENOX1 CCL4 GZMM CD101 MYBPC2 NRTN PCDHGB5 SOWAHD FCER1G CALCB KCNK15 PRR29 UBASH3A DYDC2 DNAH10 PTGFRN PTPN22 RARA KLB C16orf54 RTL1 WDR93 CXCR1 IGSF3 P2RY2 CNGA4 SLC5A8 SLC26A7 RIBC1 MORN1 TEKT3 WFDC2 CIBAR2 C1RL DNER HAVCR2 C1QA TUBA3D SFTPD ALKAL2 SIGLEC10 ARHGAP30 SERPINA6 RTP5 FYB1 FNDC3B CST7 HSD11B1 CCDC185 IL2RB SIRPG SCGB2A2 LRRC18 SFTPB SLCO4A1 NPC1L1 RGL4 CYTIP BPIFB1 APLN CCN6 ACSBG1 NXPH3 CLDN2 KBTBD8 APOBEC3G C1QB NKAIN1 SULT1C4 CFAP52 LPXN IRF4 TUBA3E GRK5 C22orf15 SYCE2 LRRN2 IL12RB1 GFAP EVI2B WNT2B KCNE1 TRIM55 APOD ZNF80 SAMD3 DNAH3 STEAP3 TPPP3 C1QL1 CCDC74A SULF2 CLEC12A PCYT1B CD244 COL9A3 RASD1 KCTD19 TTC29 CDHR2 LRRC8C CIMIP2B SLA2 TOX2 GASK1A PLCXD3 DNAAF19 SAXO4 SLFN12L BCL11B ABCC8 OVGP1 KLRC3 GZMA DZIP1L VWA5B2 EPHX3 MMP3 CFAP210 FABP3 CCDC78 THBS4 RASAL3 TACR1 NKG7 SHC2 DRC7 ITK PACRG NTRK2 C10orf95 IFNG FBLN5 APOA1 GATA4 P2RY8 SCML4 WAS MMP12 CD3G ANKMY1 PON1 FAM47E CLXN LILRB5 RSPH9 TARP LRRC10B MAMDC2 ASIC2 LHX5 TLR8 SLAMF7 LETM2 TTBK1 NOS2 MRC1 CDC42EP4 ERICH3 GRIP2 GIMAP4 GPR87 SRD5A2 LRRC23 VSIG4 CATIP WDR38 FAM181A TMEM61 MTCL1 TCTN2 CST6 MARCO CCDC39 MINDY4 GRIN3B ZBTB32 GAL3ST3 RADX CAMK4 B9D2 ADAMTSL4 SEPTIN1 ITGB5 IL10RA FASLG RSPH14 CCDC157 SFRP4 GRIK4 BTLA TBX21 GIMAP5 SLC43A1 GPR174 TRPV4 CACNB3 GNB5 RTN4RL2 F11R CD164L2 PCDHA11 FCGBP CHD5 SLAMF1 L1CAM GPX3 UCN3 APOL3 LCP2 FXYD2 SCGB1A1 LACTB C11orf16 GNG2 CALCA CFAP73 PIK3AP1 OGN GLIS1 ODAD2 VWA5B1 IGFBP1 SLC11A2 CDHR4 SLC51A CABCOCO1 USP15 MAGED4 UNC13A TRIM32 CIMAP3 PARP15 TMC8 S1PR5 PDLIM4 POU3F1 DLEC1 ICOS PLEK ANKK1 HSD17B14 SPATA4 CSF3 PTCHD1 DCDC2B ZNF883 IFT122 SIAH3 KLRK1 MAMSTR F2RL2 LILRB4 CD247 FBXO17 SERPINA3 ECRG4 PTPRF SAT1 F10 RSPH1 PTN SPACA9 LRTOMT VWA3B TECPR2 SH2D2A C19orf38 STOX1 SCTR UNC79 MYO7A UMODL1 CCDC89 AGFG2 SERPINA11 ZC3H10 SSC4D SUSD2 SLC13A5 RELN RGS9 GPR156 MAP4K1 GRAP2 GABRB3 PDCD1 SLAMF8 RAB36 ITGAL CXCR6 SLC39A2 PRIMA1 ARHGAP25 THSD7B PTPRT CFAP58 TTC24 CAPN13 GRHL3 CD209 LTF SPRR1A SPATA18 EBF2 SLC10A4 GLP1R CFAP45 KLF2 CFAP263 GBX2 FAM78A CD200R1 DDR1

Column: 41467_2022_29040_MOESM6_ESM.xlsx-Table_S2-Gene
Caption: Supplementary Dataset 2
Genes (40): SERPINB9 VMP1 IFRD1 SH3KBP1 ARID5B HSPB1 CBX6 FGD2 DMWD HSPA5 DNAJB1 VIM BZW1 AMFR TOB1 EIF1AD EIF5AL1 HSPA6 DNMT3A RPS14 JCHAIN C16orf54 EAF1 NUCB2 PHACTR1 ANKRD36C JUND CD55 RASGEF1B RPS11 ZFP36 ARF6 HSPA1A SAR1A GOLGA3 RPS25 CALR GREM1 KLF6 STT3A

Column: 41467_2022_29040_MOESM5_ESM.xlsx-Table_S1-Gene
Caption: Supplementary Dataset 1
Genes (808): HSPA5 SSR2 GSTP1 RPS27A ELOB CALR STMN1 ABCF1 RPL14 ITM2B TYMP CYC1 RAB7A KDELR2 DCAKD DDX46 SRP14 ANKRD28 MCL1 ZNF292 LAPTM4B LBH SMC4 CYBA TCF25 RPL8 HNRNPA2B1 DNAJC3 CD74 HSPB1 ENSA VCP HNRNPM CNN3 CSDE1 COMMD1 LARP1 RNASET2 TIMP1 SEC22B UQCRH ADAR GAPVD1 AAGAB PRDM2 ATP5F1A YWHAE VEGFA SEC63 RUFY3 RPL11 EDF1 H2AZ1 ZNF302 CAMTA1 RPL31 RPL28 SGK1 CYCS PKM ANKRD36 ACTG1 ARPC2 SSH1 APOL2 ITGAX PLIN2 PRRG3 EIF3I ATF4 RPL26 TSPAN14 TPM4 H3-5 CFLAR USP36 SUPT16H SDF2L1 SLC2A1 BCL2L11 TTC3 AFDN HK2 RPL9 CD99 AGFG2 SUMO1 APLP2 RPS23 UBE2D3 ATP1A1 TMSB10 DEPDC5 ELOC COPG1 RACK1 CMTM6 CRIPT RAP1B SRGN CNDP2 TNFAIP3 LCP1 STT3A PAN3 S100A9 SSR1 TAX1BP1 MED13 RPS18 R3HDM2 KRT8 G3BP2 ATP6V1G1 SPCS2 ANP32B WDR76 ARID1B C6orf62 RPL23A NPIPB5 PPP1CB NOP10 GREM1 SEC61A1 ANP32A PSME2 CNOT9 FOS STK17B RPL15 CD44 H4C15 PHPT1 ACTN4 ATP5PD NLRC5 GPI HM13 HSPA9 RPS10 FKBP9 SET EIF4G1 COX7C PLD3 ZBTB7A NOL4L NSUN6 LPIN3 ACIN1 MDK ARHGEF12 PSMD1 RPL36AL ROMO1 MACF1 FAM133B TCERG1 CASP2 PARP1 CCDC88A RPLP1 SLC35F2 EGLN3 GNAS RSL1D1 NONO TNFRSF13C LGALS3BP MDM2 YWHAZ ARFGEF1 CORO1C CARS2 RASGEF1B PGAM1 ENO1 C16orf54 SDC4 HNRNPDL UBE2I FLYWCH2 HNRNPD NFKB1 FTL LAPTM5 TRIR MSR1 UBE2B SKP1 ZNF557 MTA2 IGFBP2 TSC2 CHD7 UBA52 NDUFA1 PPP1R9A NFKBIA PRPF38B RPS15A RPL18 GOLGA8A HERPUD1 NEMF ZFP36 SREK1 TOMM22 MARCHF2 PSMG3 PSMB9 SEL1L COX5B DNAJA2 SLC25A3 CASP10 TLE3 CAPNS1 ISG15 ALYREF BST2 FUT8 SPC24 DNAJB14 RPL41 CAPZB PSMB8 UQCR10 NOCT EBF1 UPF2 MIDEAS PLAUR EIF3K HSPA8 JUN ANXA5 HMGB2 BCL11A PPIG NDUFS5 CTSS PPIA JAK1 ACBD3 IK SNRPG PIN1 SON ZFP36L2 TNRC6A CTSB ASAP1 LDHB TOP2A THAP5 ACADVL SAMHD1 PIGR GIGYF1 ID2 PARP9 BHLHE40 PEX26 NACA2 SUB1 CST3 IQGAP3 GPX4 S100A6 ATP5PO NAA38 MYH9 KIAA0930 CCNL1 THBS1 RPS8 DNAJB1 YBX3 FKBP1A XBP1 CBX6 RPL37 PPDPF IRF8 EMX2 PATJ SLC35F6 STMP1 COX4I1 HNRNPA1 EYA3 TRMT5 ZFP36L1 LGALS1 MT2A EIF5B EIF3H RPS19 LGR6 RPS12 DSTN PDIA4 CHST12 RESF1 TUBA1A PFDN2 KHDRBS1 ARHGAP1 RPL38 NFIA COX5A LRRFIP1 MORF4L2 LY6E ALDH6A1 CCNI PRPF40A NSRP1 YIPF4 RAMACL ARF6 CTTN SRSF6 PAQR7 PRP4K GADD45GIP1 CHMP2A CLEC2D DDIT4 S100A10 SLC11A1 ANKRD11 ATP5IF1 PCMTD1 CLTC CXCL8 NUCLEOLIN UACA SLK FBXW7 MYO10 RANBP1 FBL SH3KBP1 IFI44L RPL24 METAP2 ATP5MJ SLC25A37 VIM MDM4 SLIRP DBN1 KRT19 RIN2 SERINC5 UBE2D2 RPL39 MACROH2A1 RNF144B MYL6 DMWD BAZ1B ARPC3 H1-10 TPI1 FCGR2A RAB12 OAZ1 SRSF7 B2M INSR SRSF5 NDUFB8 PSMA7 HMGB1 OGA RPL36 JCHAIN RAB30 STAT2 HSP90AA1 COX6C SDC1 ADAM19 KDM5B H4C3 CD81 RPS2 SAP30BP PIM2 PTMA RPS24 LIMS1 FCER1G TRA2A SAMD4B SKIL CBX3 CFL1 SF3B2 RPL32 SP1 MGAT1 ITGB8 HUWE1 GADD45B TUBB MARCKSL1 MFN1 ROCK1 HNRNPA3 TNIP1 BPTF COXFA4 ATP5F1B EREG PCNX3 SPP1 SEC61B NFKBIZ NDRG1 DNMT3A XRCC6 RPS4X SNRPE HMGN2 WTAP RBM39 RPS26 HSBP1 DNAJA1 RPS27L LDHA MARCHF6 RBM8A CLIC1 YWHAB YY1 TOMM7 MT1X ARRDC3 PRDM1 SPCS3 SP110 RPS21 RPS7 LILRA5 ANKRD10 GRN HSP90AB1 PSMB3 RPL37A ELL2 SRRM2 SYF2 ZNF207 CD38 ZNF217 ILF3 RTF1 RELL1 POMP SLC16A3 SEMA4D ACTB UQCR11 BTG1 CHD1 RPL29 SIK1 ARPC4 PDGFA ATP5PF PIP4K2A PPP3CA PFN1 CLDN4 ATP5F1E EXOSC6 ECHS1 C12orf57 S100A4 HSPA1B SRPRB FNDC3B LUC7L3 PTPRF LMAN2 FOSL2 EHD4 IFI6 IRF9 RBPJ ATP5MG DUSP1 FLNA AHNAK SOX4 RRBP1 CDK2 RPL35 PFDN5 RPL35A PSMB4 TNPO2 TBCA S100A11 ISG20 TENT5C ANAPC11 PAX8 TMED4 FGD2 RPSA PSMB1 SSR4 SIGLEC14 UFD1 USP7 RBM47 RAB2A H2AC19 DIAPH1 SH3BGRL3 ARID5B TYROBP NDUFA12 GLUL TMEM258 RPL27 ME2 UQCRB NPM1 MYL12A GTF2I NECTIN2 PEBP1 CDC42SE2 HNRNPH1 GOLGA3 U2AF1 CEBPB RPL7 CDK11B ACTR3 MYO6 RPS9 EIF3A PDIA3 LMNA CANX SSB MZB1 ANKRD44 DUSP5 RPL13 CD24 GNAI2 DGCR8 SFPQ EGR1 COX6B1 FZD3 JAK3 ZC3H13 BRD4 PNRC1 ATP5MF CSNK2B FMNL3 SAP18 JUNB SYAP1 ATP5ME HSP90B1 ZRANB2 HNRNPC RTN3 RPL36A EBP WSB1 ATP1B1 KTN1 ARF1 FOSB PEA15 PHACTR1 EIF3J CHD2 DDX21 RPL6 RPN1 HEBP2 FDFT1 H2AZ2 B4GALT1 CD55 CLHC1 RPL21 HBS1L PABPC1 SELENOK HNRNPA1L3 RPL27A DUSP4 RAD21 ANKRD36B SCAND1 SERPING1 PSAP HSPA1A GOLIM4 STC1 UBALD2 ITGB2 PPP4C FNBP4 TMED2 TRAM1 TSLIG1 UBC SOD2 NAP1L4 RPL19 SNRPB C1QC SCP2 THOC2 NOP56 RPS27 CALU MLEC CTSD CHP1 KDM2A SLC2A3 RPL13A PRKDC BANF1 RPS20 NICOL1 LAMTOR2 TNFAIP2 YWHAH ARL6IP1 CHCHD2 ANKRD36C SERP1 CTSC SRSF11 PGK1 ERN1 ANXA2 CPEB4 SGPL1 SBNO1 CHFR RPS16 OAZ2 PARP14 VDAC1 RASSF3 PTGES3 SMU1 INTS3 RPLP2 EIF2S3 DRAP1 SLCO3A1 HSPH1 TAGLN2 HNRNPL ADIPOR1 TRA2B HIF1A GSN NACA CD63 RGS1 CDC42 DBI PTBP1 RHOB PET100 TRIM38 RPS3 TPT1 RPL10 NEDD8 JPT1 ATP5MK RBM25 AMFR DYNC1H1 CTNNB1 PIKFYVE PHIP COX8A LMAN1 SP100 BCL7A FNBP1 CYBB STAU1 ANP32E SSR3 RPL7L1 PSME1 CAPZA1 RPS6 DDX24 NPC2 DDX27 IDH2 FKBP1C SERF2 DEK SLC25A6 RAC1 KLF6 ELF3 KHSRP ARGLU1 UQCRQ FOXP1 ERP29 EDEM1 UBB HINT1 ERH PGD SLC39A11 SNRPD2 ARPP19 VAMP8 RPLP0 ADAM10 EZR PDCD4 TMED9 RNF122 YTHDC1 SERBP1 TPM3 NUDC RPS29 FUS FAM174C PLEKHB2 RPL7A SERPINB9 ADM MYL12B SEC61G RPL4 RTN4 RPL22 EIF5AL1 DOCK5 TNRC6B H3-3A PPP2R1A HNRNPA1L2 LYZ ZFAND5 NUDT4 IFITM2 NDUFA3 BROX MMADHC CAST TP53INP1 COL6A3 SEC11C RPS5 OSTF1 RNF19A RPS28 APOBEC3F ZC3HAV1 FANCD2 JMJD1C RAN PABPC4 ISCU SLC25A45 CLIP1 RPL3 STAT3 NDUFV3 H4C14 ARHGDIB LITAF CIRSR FAU RPS15 ARSA BIRC5 IFITM3 NOL9 TSPYL1 KAT6B KMT2E MRPL22 CD47
